Source: Rummagene, which extracts columns of genes from supplementary tables. Genes are given as human symbols even where the study used another organism, and not in the table's order.

Genes (8): ACSS2, CPA4, DNMT1, MPO, MST1, PPARA, SELENOS, YBX1
Column: 41598_2025_Article_15977.nxml-Table_1-Gene; 41598_2025_15977_MOESM6_ESM.xlsx-S9-Supplementary_Table_9_MR_results_of_gene_and_LUSC_risk_factor_using_IVW_or_Wald_ratio_method; 41598_2025_15977_MOESM6_ESM.xlsx-S9-Unnamed_3

Genes (7): ACSS2, CPA4, MPO, MST1, PPARA, SELENOS, YBX1
Column: 41598_2025_Article_15977.nxml-Table_2-Dataset

Genes (175): ABI1, ACSS2, ACTN4, ADAM17, ADGRL1, ADSS2, AGRN, AHCY, AKT3, ALDH16A1, ALDH8A1, ATP7B, BMP6, C1QTNF6, CA14, CACNB4, CAPN1, CAPZA1, CBR3, CCNB1, CCR7, CD300E, CD8A, CDH13, CDK14, CDK19, CDK7, CDKN2B, CMKLR1, COL7A1, COPA, CPD, CTSH, CTSK, CTSO, CUBN, DCAF4, DDIT4, DDX5, DEFA4, DLD, DNMT1, DST, ECE1, EDEM2, ENTPD6, ERBB2, ERBIN, EYA2, F12, FAM20C, FBLN1, FBXL17, FCGR2A, FLT3, FTH1, FYN, GABRR2, GATA3, GH1, GNA11, GP6, GPR15, GPR171, GPR42, GPR84, GPX1, HIPK2, HK2, HLA-DOB, IFNGR1, IL10RB, IL21R, IL7, IPO11, ITGAX, KCNS1, KL, KLHL22, KLHL29, KMT2C, LIG3, MAN2B1, MAP3K10, MARK2, MARK4, MCOLN1, MERTK, MGST3, MLKL, MMP24, MPO, MRGPRE, MRM2, MT3, MYH7B, NDUFB3, NEK9, NFE2L2, NID2, NR4A1, NRBP1, NTSR1, OAS1, OASL, OPN1SW, P2RX1, P2RY11, PARG, PDGFA, PDGFD, PFKFB3, PIP4K2A, PLCG1, PLD2, PPARA, PPAT, PPP1R1B, PRG4, PRKG1, PROK2, PROS1, PRRC2A, PSEN1, PSMD4, PTPN11, RAD50, RBMS3, RCSD1, RHBDF2, RHCE, RHD, RNASE6, RNLS, SAMD1, SDR42E1, SELENOS, SENP1, SERPINB9, SERPINC1, SFRP2, SGPL1, SIK2, SIRPB1, SLC11A1, SLC12A9, SLC5A6, SLC6A20, SLFN11, SPSB2, SRPK1, STAT5A, TARS1, TERT, TG, TGM3, THBS4, TIMP2, TMX2, TNNT3, TOB1, TP73, TRPC6, TRPM2, TRPV5, TXN, UBA2, UNC13D, UPP1, WDR5, XBP1, XCR1, YBX1, YWHAE, ZNF211
Column: 41598_2025_15977_MOESM6_ESM.xlsx-S5-Unnamed_2

Genes (212): ABO, ACSS2, ACVR2B, ADAM23, ADAMTS2, ADGRE3, AKR1A1, ANGPT1, ANGPT2, AQP10, ATF4, ATG4B, ATG4C, ATP1B1, B3GAT1, BAK1, BOLA3, BRD7, CA2, CALM1, CD101, CD151, CD207, CD300C, CD300LD, CD80, CDH23, CDK11B, CFLAR, CHPT1, CHURC1, CKM, CLCN2, CMKLR1, COL15A1, COL5A1, COL6A1, COXFA4L2, CPAMD8, CRAT, CRB2, CST7, CX3CR1, CYP2D6, CYP2S1, CYP4F2, DAPK2, DBI, DEGS1, DNMT1, DRD4, EDN1, EDN3, EFTUD2, EIF2AK2, ENG, EPHB3, ERCC2, ERO1A, ESR2, ESRRA, F13A1, FAM3C, FAS, FEN1, FGFR2, FGFRL1, FKBP1A, FLI1, FZD8, GALC, GIPR, GNPTG, GPC2, GPX2, GRB14, GRK4, GRK7, GRN, GSTCD, GSTM1, GSTM2, H2AC25, H4C8, HLA-DPB1, HMBS, HNMT, HTRA3, HYOU1, IKBKB, IL1R2, INSR, ISG15, ITGB2, ITPKB, KCNJ11, KLC3, KLHL27, KLHL30, KRAS, KYNU, LAMB3, LAMP3, LCK, LGR6, LIPA, LPAR1, LRRC4, LTF, LY9, M6PR, MAP2, MAP2K1, MAP3K9, MAPK6, MARCHF8, MARCKSL1, MC1R, ME3, MEX3C, MIEF2, MRM2, MTF1, MYLK4, MYO1H, MYO3B, NAXE, NCF2, NDUFS6, NDUFS7, NEK8, NME2, NMT1, NOD2, NPM1, NQO1, NR1H2, NR1I3, NRP1, NUDT1, OXER1, PCYT1A, PFKFB3, PHOSPHO1, PIK3CB, PIN1, PLA2G15, PLK3, POLD1, PPARA, PPIA, PRKAG2, PRSS33, PSMD9, PTGFR, PTK2B, PTPA, PTPN7, PTPRF, PTPRJ, RAB27A, RLN2, RPN1, RPS6KB2, RRP1B, S1PR5, SCARB1, SCN9A, SCT, SELENOS, SENP8, SFN, SGK3, SIK3, SLAMF8, SLC1A7, SLC22A4, SLC2A4, SLC31A1, SLC41A2, SLC7A5, SLFN11, SMAD3, SMO, SNRK, SOD1, SPINK2, SPX, SSR2, STING1, TCF7L2, TEP1, TEX101, TNFRSF1A, TNFSF4, TOR2A, TPBG, TPCN2, TRIB3, TUBB, UBC, UHMK1, UTS2, VAMP8, VASH1, VASP, VKORC1L1, VRK1, XRCC3, YBX1, ZMAT4, ZNF804A
Column: 41598_2025_15977_MOESM6_ESM.xlsx-S6-Unnamed_2

Genes (47): ACE, ANGPT2, ART4, ASAH2, B3GNT2, CD300E, CD8A, CNTN2, CPA4, CTSH, DSC2, ENTPD1, EPHA2, F7, FN1, HNRNPAB, ICAM1, IL17RD, KLKB1, LEPR, LGALS4, LPO, LRRC4C, MATN4, MET, MLN, MPO, MST1, NTRK3, PCSK9, PLA2G7, POGLUT1, POGLUT3, PROK2, PRTN3, PTGR1, PTPRJ, SERPING1, SFRP4, SPINK2, SPINT2, SPOCK2, SRL, STX8, TNXB, TXNDC15, VIT
Column: 41598_2025_15977_MOESM6_ESM.xlsx-S7-Unnamed_3

Genes (45): ADH5, AHSG, APOE, BLVRA, C9, CA6, CBLN1, CFD, CPA4, CPQ, CYB5A, DARS2, EPHB6, ERAP1, ERO1B, FAM3B, FCGR2A, FETUB, FLRT2, GCA, HSPB1, IGFLR1, IGSF3, IL17RA, KLK13, KLK7, KNG1, LEPR, LILRA4, LY9, MPO, MST1, MTHFS, NPNT, NTNG1, PDGFD, PDXK, PLEKHA7, PRSS2, PTGFRN, QPCTL, RNPEP, RPIA, ST3GAL6, TMEM132C
Column: 41598_2025_15977_MOESM6_ESM.xlsx-S8-Unnamed_3

Paper: PMC12358570
